Source: Rummagene, which extracts columns of genes from supplementary tables. Genes are given as human symbols even where the study used another organism, and not in the table's order.

Genes (44): MXI1, SMC3, BRCA1, EZH2, TEAD4, SP1, HNF4A, MAZ, RXRA, TBP, ZBTB33, NRF1, SIN3A, HNF4G, HDAC2, ELF1, NR2F2, REST, RFX1, ATF3, H2AZ1, IRF3, RCOR1, ZEB1, MYBL2, USF1, NR2C2, YY1, CEBPD, TCF7L2, NFIC, MBD4, CREB1, USF2, MAFF, TAF1, ZNF274, SP2, CEBPZ, CEBPB, ARID3A, SPATA6, FOSL2, TCF12
Column: pgen.1005748.s018.csv--Label
Caption: region we used ENCODE ChIP-seq data from HepG2 cells [18] (77 data sets, see **S5 Table**)  Additional file 5—ENCODE data sets used.(CSV)  Click here for additional data file

Paper: PMC4699898
